Paper: PMC9036123
Source: Rummagene, which extracts columns of genes from supplementary tables. Genes are given as human symbols even where the study used another organism, and not in the table's order.

Column: mmc2.xls-A4V17_vs_DMSO_unique-ENSEMBL; mmc2.xls-A4V17_vs_DMSO_unique-SYMBOL
Caption: and together these findings underscore mechanistic differences in the action of A4B17 and enzalutamide (**Table S1**)  Table S1. Comparison of genes differentially regulated in LAPC-4 cells following treatment with enzaluamide and A4B17, related to Figure 5
Genes (212): ABCC3 ABCD1 ABCG2 ABHD4 ADGRL2 ADM2 AJUBA AKR1C1 AKR1C2 AKR1C3 ALAS1 ANXA3 ARFGEF1 ARHGAP1 ARRDC3 ASPH ASS1 ATF3 ATF4 ATP2A3 BHLHE40 BLVRB C2orf72 CADPS2 CARS1 CBR1 CBR3 CBX2 CCNB1IP1 CD47 CDKN1A CEBPB CEBPG CEMIP2 CEP55 CHAC1 CISH CLCA2 CLIC4 CLIP4 COL16A1 CRAT CREB3L1 CYP1A1 CYP4F11 CYP4F3 CYP51A1 DCUN1D4 DDIT3 DLL1 DOK6 DTNA DUSP14 DUSP8 EGF EHF EMC3 ENC1 EPHX1 ESPN FAM177A1 FAM222A FBXL5 FECH FOXA1 FSTL3 G6PD GABRE GABRQ GADD45G GCLC GDF15 GOLM1 GPAT3 GPCPD1 GPD1L GPX2 GSTM3 GTPBP2 HMGCS2 HSP90B1 HTATIP2 IFRD1 IGFBP5 IGSF21 INHBB INPP5J JUN JUND KCMF1 KLF12 KLHL5 KRT15 KRT19 LBR LRRC45 LRRC8D LTBR MACIR MAFF MAFG MAGED1 MAP2 MAP2K6 MAPK4 MAPK8IP2 MGST1 MICAL2 MPP3 MTHFD1L MUC5AC MYL12A NAA20 NAMPT NANOS1 NAP1L4 NCOA7 NFIX NKX1-2 NQO2 NR2F2 NR3C1 NRP1 NSMF NUMBL NUPR1 OAT ODC1 OSER1 PALLD PANX2 PBX1 PDCL PDGFA PEG10 PERP PGD PIK3R3 PIM3 PIR PLEKHS1 PLPP2 PPP1R2 PPT1 PRDX1 PREX1 PRKCD PTK2B PTPN21 RAP1GAP RFTN1 RND3 RNF114 RPS15A S100A10 SDCBP2 SEL1L3 SELENBP1 SEMA5A SH3BP2 SHTN1 SLC25A36 SLC3A2 SLC6A9 SLC7A5 SOD1 SP6 SPATS2L SPIRE2 SPSB1 SREBF1 SRXN1 SSR3 ST6GAL1 STC2 STK40 TACC3 TARS1 TENT5C TES TIPARP TLE3 TMEM45B TNFRSF12A TNFSF15 TNPO1 TNRC18 TOB1 TP53INP2 TPM1 TRIB3 TRIM16 TRIM25 TUBA1B TUBB TUBB4B TXN UBQLN2 UGDH UNG UNKL USP40 VEGFA WNT9A XPOT YARS1 YEATS2 ZBTB7C ZFAND5 ZMAT4 ZNF598 ZNF680

Column: mmc2.xls-Enza_vs_DMSO_unique-ENSEMBL; mmc2.xls-Enza_vs_DMSO_unique-SYMBOL
Genes (8): CREG1 DHRS3 ELF3 PTGES RECQL4 SAMD12 SFRP1 UGT2B15

Column: mmc2.xls-Common-ENSEMBL; mmc2.xls-Common-SYMBOL
Genes (13): CBLN2 FTH1 GCLM HMOX1 NQO1 OSGIN1 PELI2 QSOX1 S100P SLC7A11 TKT TXNRD1 UBB
